Paper: PMC6270902
Source: Rummagene, which extracts columns of genes from supplementary tables. Genes are given as human symbols even where the study used another organism, and not in the table's order.

Column: molecules-19-01990.nxml--A
Caption: The crystal structure features a range of intermolecular interactions as summarized in **Table 1**  Geometric parameters describing intermolecular interactions (A–H···B; Å) operating in the crystal structure of 1Cg(C10–C15)C3C32C31C5C8C25C27
Genes (5): C3 C5 CKLF POLR3G POLR3H
